Gene lists read by software from the paper's tables and supplementary files (Rummagene). Names were converted to human gene symbols, whatever the organism studied; row order is not kept.

Genes (23): C3 C4A C5 C6 C7 C8B C8G C9 CFH CFHR2 CFHR3 CFHR5 EEF1A1 EEF1D EEF1G HSP90B1 HSPA5 HSPA8 HSPA9 PLA2R1 PRDX1 PRDX2 PRDX3
Column: NEP-25-351.nxml--Unnamed_1
Caption: ± 1.0; P = .030, twelve types of complement proteins, including C3 (102.0 ± 1**5**)  Major proteins that were elevated in MNIGHG1IGHG4PLA2R1CFHCFHR2CFHR3CFHR5C3C4AC5C6C7C8BC8GC9PRDX1PRDX2PRDX3HSPA9HSPA8HSPA5HSP90B1EEF1AEEF1DEEF1G

Paper: PMC7064884
